Paper: PMC11391729
Source: Rummagene, which extracts columns of genes from supplementary tables. Genes are given as human symbols even where the study used another organism, and not in the table's order.

Column: 10020_2024_907_MOESM1_ESM.docx-0-Gene
Genes (5): SYK, IL10, IL6, CXCL1, CXCL2
